Gene lists read by software from the paper's tables and supplementary files (Rummagene). Names were converted to human gene symbols, whatever the organism studied; row order is not kept.

Genes (5): TCF7L2, GIPR, GCKR, VPS13C, ADCY5
Column: v1.xml-Table_1-Unnamed_3

Paper: PMC2922003
